Paper: PMC8098808
Source: Rummagene, which extracts columns of genes from supplementary tables. Genes are given as human symbols even where the study used another organism, and not in the table's order.

Column: Table_4.XLSX-with_H1N1_IAV-_human_PPIs-Unnamed_2
Caption: our data to other IAV-related datasets, including previously published H1N1 IAV–human PPIs (Figure 3A, **Supplementary Table 4**)  Venn diagram comparing the host interacting proteins of H5N1 AIV and H1N1 influenza virus  Click here for additional data file
Genes (1995): EIF3H INF2 TSC1 RPS10 IRAK1 RAP1A NUTM2F RINT1 FAT4 CDC42EP1 RDX EMD ADAR AHSA1 ERH CNOT12 SET PPM1G MACF1 DYNC1H1 HPCAL1 IPO11 EFHD2 ZRANB1 NCAPH OR4A15 RBFOX2 PPP6C RBBP4 RAB3D MRPS11 MAD2L1 HOOK3 NSUN2 H3C15 KRT7 RPF2 MRPL50 EIF2B4 ZNF326 SIKE1 MRPL58 ITGB5 ARHGEF2 MYCBP CHCHD3 KPNA3 MOV10 TAF15 PFDN6 TMSB10 MLF1 MAP1A MLF2 LGALS12 ATL2 RCE1 TRO ZNF281 MRPL3 GPD2 DNAJA3 SNRPE ATG101 RPL10A TOR4A ACIN1 SLK MSI2 AUP1 USP11 NEDD8 MRPS7 GDI1 TFCP2 WDR5 YWHAG CTSD FIP1L1 IPO4 AP2A2 VPS4A ERO1A HJURP SRL RPL13 PHB2 KRT2 HADHB COPS7B EID1 TECR ABCE1 PTRH2 TRAPPC4 RPL7L1 MTREX MICU2 ATP1A2 KHDRBS1 TRA2A NCSTN HTATIP2 CCDC47 KCMF1 COPG2 EHD2 YWHAB POLR2L DDX47 MRPS31 ALB MAP4 GART SMARCC2 PUF60 HSD17B7 SREK1 CNOT2 DECR1 TUBB3 ATAD3A VCL MRPL53 FRYL FLNC HSPB8 RPL30 EEF2 SDF2L1 EIF2B5 FBXO2 PSIP1 VIM FABP5 CCP110 FXR2 TP53RK RAB9A NUCLEOLIN PDS5A RPL7A TAGLN2 RRBP1 GLRX3 RPL26 HNRNPC SERBP1 UGT1A1 ACADM FANCD2 UBE2M GTF2I TUBAL3 TRABD AIMP1 SLC25A4 PBRM1 VPS18 DCTPP1 PFKM TELO2 NACA API5 RASGRP4 HNRNPR RBMS2 PDCD6IP NUSAP1 PRDX3 FAM120C DHX8 NTPCR RPS8 NOP56 UGT1A6 IGF2BP2 ETFA NUP210 RPGRIP1 STRN3 ABR RAB1B HSD17B12 RAB14 LUZP1 SAE1 NLRX1 DAP3 TAF9 LMF2 CDC23 MKI67 TMEM33 VGF NUP93 CDK5 TUBB2A DERL1 THADA FITM2 MSH6 PSMD6 TXN LARP4 RETSAT RPS17 AAR2 CDK2AP1 SLC3A2 RICTOR AMBRA1 IGDCC4 ACSL4 ANXA6 HMGA1 MAP1LC3B RAB5A RPL23 COPS3 THEM6 HSPA1B TRIM25 ZW10 NUP153 TNNI2 DNAJB4 PPEF1 RPL8 CYFIP1 OS9 SRRM1 NEK7 DCAF7 GATAD2A TIMM23 P4HA2 S100A4 ATP2B4 PSMA2 TMCO1 NGLY1 TMED5 KLC1 TCF21 EEF1D FKBP5 MDH1 SRSF6 CALM2 BIRC6 BTAF1 RCN1 ASS1 RPSA MRPS18B AFG3L2 DNAJC7 RUVBL2 SEC23A TIMM44 HNRNPM WLS HSPA1L THY1 SERPINH1 CALR PSD3 SRRT PSPC1 CUL4A ATP2A2 ATP5PD C8orf33 FKBP3 NME2 NPM3 GDI2 MRPL15 SPTAN1 INTS2 SLC25A29 YME1L1 NIFK RARS2 ACOT8 PMS1 TUFM SLC20A1 SNU13 HK2 H1-0 SGPL1 PEX19 PARP12 RBM14 HSPA12A PLCD3 CTNND1 SIPA1L2 ATP6V1A HEATR3 DCTN1 NOC2L TRIM21 CDC45 IPO5 MRPL38 LUC7L2 DOP1B NUP160 HDLBP FUS PHC2 CRAMP1 TMEM63B PASD1 DLST FKBP15 RRM1 ETF1 TRUB2 RPS3A TIMM29 CALD1 ST13 C1QBP APPL2 MAP1B TMSB4X CCT7 DNAI3 ACOT9 SDF2 SMARCC1 GPS1 B4GALT4 AARSD1 CTBP2 STAT1 AHCY KPNA5 CSTF3 MRPL44 GSTA3 UBIAD1 FDPS EIF2AK2 HNRNPAB MRPL23 ARPC1B CAPN7 PRPF31 TUBGCP2 OCIAD1 PABPC4 PRC1 ETAA1 PNPLA6 RPL34 PWP1 GOLPH3 SRP14 MYBPH FANCA NOM1 SF3B4 ODAD2 NCOA5 POP1 RAP2C IPO7 RBM10 CCAR2 MRPS17 STRN SLC2A1 RPL13A RPS27L RNF149 ADSL TOMM70 TBL2 H2BC13 SSR4 CRIM1 SON ATXN2L CDC123 WDR1 DYRK1A MATR3 FKBP8 PRSS1 SUPT5H CTSB GRPEL1 DDX24 NUP85 PSMA1 RAB11B SF3B5 TIAL1 MRPS33 PCYT1A YWHAE PRMT5 MYBPC2 PSMA4 TTN VBP1 SLC27A2 KCTD17 PSMC4 PDHB PTPN9 IMMT KRT8 SEPTIN8 COPS6 QSOX2 EFR3A HDAC1 SMARCA5 TFB1M RPL35A RO60 COPB2 MTERF3 UBE2G2 DYNLL1 WDR26 RPS27A NOTCH2 POLR2I DUSP9 CSE1L GNA13 CSTF1 HPGDS SRPK2 CFL1 NOP14 CCDC88C MAN1B1 ARMC6 CDC42 YTHDC2 TRA2B KPRP KIAA1671 RPLP0 PABPN1 LPGAT1 LSM14B AKR1C3 H2AC1 OPA1 TRIM5 PPP2CA MDN1 ALDH18A1 RPL27 SUGP2 RPS3 NDUFA10 MCM5 EXOC7 NOP16 CAND1 BRIX1 NCDN RANBP6 PLIN2 STK11IP TPM4 CCT6A FEN1 RPL4 RAD50 SPAG5 KIF5B NELFCD COLGALT1 TUBB4B SMC3 SNRPB NUP107 NUP188 PKP2 GJB2 YWHAH TOP1 ZNF346 RPL15 THRAP3 RAB3IP POLR2B PSMB1 EIF3L POLR1A UQCRH SCAMP2 EIF3E HNRNPH1 KPNA2 MRPL13 AKAP8 TAPBP UBA1 NONO RPL11 PSMB7 IPO9 EIF5A AP2M1 ITM2B HNRNPUL1 XRCC5 NUP62 ZBTB34 GRSF1 DDX55 HELLS EIF3C HNRNPF NCBP3 ATP5MF ANXA5 H2AC13 COPB1 CAD COPS2 H1-4 CPVL UBA52 H1-2 ERP44 PSMB6 TMX3 ZCCHC2 MCM4 USP34 LGALS3 GULP1 H4C1 FAM110D CAPRIN1 PRDX5 HK1 ATIC MRPS10 NHP2 NCBP1 DNAJB5 ILF3 RASGRP1 AGO2 EIF3G RAB5B RANBP10 PFKFB3 SFXN4 SAMHD1 RFC3 UBE3C HSP90B1 DNAJC10 SLIRP LEKR1 PES1 IMPDH2 STRAP RIMS1 TOMM40 CDK13 RPLP1 CLGN PEX11B PDIA4 PPIA DSTN PPM1B C1orf52 S100A8 HNRNPD H1-10 TARDBP MTCH1 SUPT16H DDX1 ACTN4 SPEM1 HSPA4 CLIP4 COL3A1 PFN2 CPSF4 UGDH GTF3C4 SSNA1 TFRC TARBP2 CTBP1 SNRPA1 PTGES ANGEL1 LRRC59 RAB11A KRT1 USP22 CYC1 FBP2 HSD17B10 ZMPSTE24 PCOLCE2 ELOB ELAVL1 KPNA4 DCTN4 KCTD2 POLDIP2 NPM1 U2SURP SGTA RPL23A TNFAIP2 COA3 DNAJB6 FBL AKAP8L COPS7A MRPL17 USP9X ZFP36L2 ELOA RPL21 NCAPD2 RPS9 LSS PIK3R1 TOP2B ARF5 TUBA1A TPP2 EXOC4 DNMT1 RPS4X ATP5PO TPI1 IQGAP1 ACSL3 RNPS1 SUPT4H1 LAS1L FKBP4 DBN1 NCAPG2 MCM3 HSPA2 RPL17 TUBA8 PDPN ITGA3 PGM1 PSMD3 PABPC4L ABCC2 TRAPPC9 TRIP13 TTI1 RNF213 HDAC3 MRPS6 KEAP1 COPS4 POLR2D EIF2B2 XPO5 POLR2G SRP72 LASP1 EZR PURA FAM120A HNRNPA1 TCP1 POLR2E SMC1A ARF4 ENO1 MRPS34 PDCD11 TMOD3 CCDC42 EIF5B EIF6 DNM2 KPNB1 SSRP1 FASN POLE4 BAG3 PURB FAM53A TRAPPC11 PLOD3 LMNB2 PHGDH DDX5 PARP1 H2BC21 MAP2K2 PUS7 ACTR2 GOLGA4 CARM1 DDX27 VAC14 PTBP3 FASTKD5 ASPM ESYT2 DNM1L PPP1CA CSNK2A1 ANXA1 DHX30 AFF4 BCAP31 TPM1 SEC62 COXFA4 SSR1 STUB1 PHB1 ARF6 ARSL ATP5ME G3BP1 FTSJ3 SNRPF SRBD1 RBMX VARS2 MTHFD1L TBC1D15 P4HB COX15 PCNA MBNL1 CTNNAL1 SLC25A12 WDR6 MSH2 MAGOH MRPS2 IDH2 RPL31 PIK3R2 TRAP1 KIF27 RPL19 WDR18 MTA2 AKR1B10 SLC7A5 PPHLN1 ACTA1 CCDC178 DHX38 ACTN1 EIF2B1 ATP1A1 PSMC1 RAB8B EIF3F TIMM17A DDX3Y GRWD1 GNB2 MGST1 ZBTB41 SLC9C1 RPS26 MIB1 CAP1 VCP TRIM28 SRRM2 BDH1 ECH1 AGK ECPAS FADS1 SPTB RIOK1 HNRNPH3 ATRN HAUS5 HAX1 HMGN2 FLNB MYOM2 DCUN1D5 ARL1 CASQ2 EFTUD2 RAB5C NUP205 HOOK1 SEC22B LANCL1 RPRD1B MRPS27 FOCAD PRDX1 CAPZA2 ERGIC3 LARP1B PSMA6 ABCA5 AASDHPPT PFKFB2 RBBP8 RPL18 TNPO3 DNAJC16 RPS4Y1 FUBP1 FAM3A RPL28 EIF3M HMGB1 KPNA6 UAP1 DIMT1 PRPSAP2 GNB4 ADNP SRSF10 HAUS3 PSMD4 SEC31A SDHB EIF4A3 SCAMP3 MDH2 BAG6 SND1 ELP1 CRYAB ATXN10 PELO RAB10 PHAX HNRNPA3 CEP290 LTN1 NDUFA13 RPL14 S100A9 NCKAP1L TNNC2 DNAJC9 U2AF1 MRPL39 ARHGDIB PPA1 WDR11 ATRIP UGGT1 LANCL2 EMC1 SRSF1 ZFR RBM27 MIGA2 LMNB1 EIF3I RTCA SMC2 PTCD3 TUBA4A ARHGEF10L HNRNPL SEC61A1 LONP1 RFC5 NARS2 RPL9 DHX9 AMIGO2 KARS1 CEP78 PLIN3 CAPZB SMC4 STK3 VPS35 H2AC18 FMR1 PPFIBP1 KNL1 ESYT1 IQSEC1 ACLY COQ5 NCAM1 FASTKD2 CKAP5 ANP32B NUFIP2 PRPSAP1 FBF1 FARSA RBM42 RPS2 KIF5A HECTD1 CCT3 CANX CERS2 KRT6B MRPS16 CHERP FRG1 LDHB OCIAD2 ARHGDIA ARFGEF1 ACAD9 IGF2R B4GALT1 FAM76B SMARCA4 UPF1 SPIN1 SRSF2 YTHDF1 STAU1 APMAP RBM25 CTSZ MMS19 TM9SF1 HNRNPDL EPRS1 FLNA RBBP7 RBM4B YWHAZ FAU MRPS26 AIFM1 PRDX4 GFM1 AP2B1 C3orf62 PRKAR1A DHX37 DNAJB11 SEC16A ACTC1 MTX1 CLPTM1 PEX5 TMX1 HEATR1 RPS5 TNPO2 HSBP1 SEC61B PHF5A PAIP2 CIAO2B RPS21 MCM2 DDOST PSMD12 SLC16A3 TBCD ACACA PKP3 MTDH MYL6 CCT8 NDUFA9 APOL2 HNRNPA2B1 EIF4E ANKRD28 STIP1 MEN1 MYO1C MAPKAPK2 RPS18 AACS TMED10 FIS1 ANK3 NPEPPS CTNNA1 KCTD5 PTCD1 KRT9 RPS24 KRT10 LUC7L3 MYOM1 DNAJC11 DYNC2I1 RBM17 PYGB RPS29 ABCF2 MAP7D1 VDAC2 PAIP1 LUC7L AP2A1 GCN1 ERGIC1 HACD3 TMEM41B CCDC25 CLTC LIMA1 RPL10L SRPRB S100A1 RSL1D1 DHX36 PYM1 SORCS3 RAD23B CLPTM1L SF3B2 PIK3CA FASTKD4 HEATR5B ENDOD1 TPM3 DDX18 GPN3 MYOF CDK2 HLTF S100A7 DPYSL2 NISCH USP14 PYCR2 DCUN1D4 CYBA HSD17B4 GTF3C1 RPL32 CIT RPS13 PDS5B DRC7 UGT1A9 XPO4 OSMR HUWE1 EIF2S3 SLC25A6 ITPRIP DCBLD1 ALDH1A2 MRM1 NDUFS2 P3H1 DARS1 AKR7A2 SLC25A3 FANCI ELAVL2 LPCAT4 PSMD5 BANF1 DGCR8 RCC2 RPL26L1 PSMC5 RHOT1 SCRIB RBM39 SLC25A13 CTTN MRPL47 RPL12 MRPL41 ATP5PB COPRS H1-5 NDUFAF4 MAP7 LAP3 NKRF MAP2K1 SPTBN1 SEC61A2 MSN MRTO4 GLYR1 FN1 KRT73 TRAM1 CLPB NAP1L4 SNRPA RPL5 IDH1 GFPT1 NCAPD3 JUP LDLR HSPA5 CPT1A ARFGAP1 PTGES3 EDC4 LRP1 CNN2 ASPH TESC LGALS1 NUDC GGA3 PNO1 CDC37 DOCK1 EHMT1 RPS14 APOA1 PON2 PRDX6 COPS5 RPL22 POLR2J MRPS15 OGT DNAH1 NEMF CEP170 DDX17 GSPT2 PRKRIP1 CLIC4 MRPL9 MRPS18C SNRNP70 CORO1C RPL36 RACK1 HSPE1 RAP1GDS1 PSMC2 PGM3 SF1 PRMT1 COL6A2 FAM114A2 BSG CASC3 TNRC6B PSMD8 HSPD1 CCDC124 RDH12 PLOD2 RC3H1 UNG MLLT11 KRT5 NUP98 ZNFX1 SMU1 PHF6 RPL36A GEMIN5 AP3B1 DHCR7 H1-1 LARP4B CHD5 LACTB UTP6 PRKCSH ZCCHC3 BRD8 CPS1 TLN1 INIP RPL18A HIGD2A IQCB1 HNRNPK RAB1A SBF2 CLU WDR77 SEL1L GANAB SUPT6H EDEM3 ERAL1 CDC73 SNRPC RPS27 DDX20 YWHAQ RBM15 SEC23IP PSMD7 RPL35 DSG2 MRPS25 PIK3R3 AGTRAP GIMAP1 TRAPPC10 UQCR10 YBEY INTS3 SUB1 SDR16C5 PEX14 EEF1A2 GLUD1 PRPF40A ARPC5 TTC27 SKP1 UFL1 COPS8 BBX BMS1 BASP1 TARBP1 STAU2 VDAC3 CDC5L PEX3 OTULIN NUP133 H3-7 SRSF5 ZC3H4 RALY CTNNB1 BYSL NLRC5 CNN3 AGPAT5 AKAP11 AGPS RBM47 ARHGEF28 ALDOA PA2G4 CYP24A1 RTN4RL2 CLTA BZW2 ATP6V1H PCDHB12 CPSF6 ZCCHC8 SACM1L CCT6B SSR3 NELFB SERPINE1 FYTTD1 PPP2R2A PLOD1 PRPF19 RCN2 DYNC1LI2 TMEM11 PRAF2 ATAD1 RTRAF TMEM245 SNW1 RPS28 TMED3 MRPL1 OAT UGGT2 TMED1 MYO1D TRAPPC6B CALML5 PARVA EIF3A CHD4 SLC9A1 ANKHD1 HNRNPUL2 PSMD11 PGRMC2 MON2 DPM3 ZC3HAV1 DYNC1LI1 DDX23 POLR2A WDR62 TRIM41 SCD RAC1 AP2S1 CPSF1 NT5C2 XRN1 EHD3 TSLIG3A YTHDF2 RPS19 GRIN2A DDX39A CDKAL1 COQ8B DPYSL3 ACTG1 RPN2 RFC4 UNC45A PRKACA WARS1 CAPNS1 PSME2 JAK1 TOP2A SLC25A10 RBM8A PSMC3 CALU H3-3A PSMA5 ZWILCH KRT18 COPG1 WAPL RPL37 BZW1 EEF1B2 NOP10 PPIB DPM1 UBR5 NOP9 RAB2A COPA CTPS1 MRFAP1 ANGEL2 PVR UMPS ALG1 MTCH2 THOC2 COMTD1 TRAPPC3 PGK1 DNM1 NCBP2 XPOT SACK1H RAB8A MVP SRSF4 KIF1C HDAC2 TIMM23B SRSF11 SART3 COQ8A RRAS2 NSDHL HBB CDSN EEA1 IMPA2 HMOX1 PRPF8 HIGD1A AP3D1 ABCC1 SRSF8 GALK1 POLR1C MAT2A TP53 SDF4 NDUFA5 TIMM21 SEC24A PSMD2 FARSB DDX21 TUBA1B ANTXR1 MRPL12 PI4KA CIP2A SLC25A11 SLC16A1 RPS23 DCD EIF5 RAB18 PNKD CCN1 ARHGEF19 ECD MRPS28 RBM6 NRAS HSPA9 ST3GAL4 EIF2S1 SRP9 MYO1B RAB32 SLC25A22 TRIM32 ABHD12 ANK2 EPHA2 TMEM263 RHOT2 MOGS GTF3C5 DDX3X ATP5F1B SLC1A5 RPS7 PTPN2 PGRMC1 PARP4 HSP90AA1 ARL8B MYO6 GNB3 PRORP PRPF39 CAPN1 TSR1 TRMT112 GNL3 PPP2R1B PASK EBNA1BP2 RPL27A DOCK7 KNTC1 RPS25 RPN1 MRPL10 FXR1 NIP7 G3BP2 UQCRC2 SLC25A24 PDCD6 ARF3 RFC1 G6PD XPO7 IARS1 CPSF7 SQSTM1 PSMD1 NDUFA8 NEB FAF2 PABPC3 GAR1 COL4A2 HPS6 RPLP2 CBR1 GNPAT PARP14 MRPS14 SAAL1 MFN1 DCTN5 DPY30 SEC61G PSME3 MRPL11 ANAPC7 SAV1 CKAP4 ARCN1 ALDH1B1 NAT10 HNRNPA0 GADD45GIP1 AGL PCBP2 CAV1 CHD3 HAT1 RPS16 LPCAT1 ROCK1 LBR ARFGEF2 ACTR1A ATP5MK AKR1B1 SQOR CHP1 DNAJB2 EIF4A1 PGD SF3B1 ERAP1 ARHGEF10 SF3B6 AIMP2 BAG2 PSMC6 LARP7 DDX39B AMD1 ABCF1 CA12 EIF4B XRN2 PPP6R3 ZNF512 SNRPG SRSF3 MRPS23 PLS3 RPS12 NUDT21 AHNAK GNB1 COX5A SSB HM13 CBLL1 CSRP1 DDX10 TOMM22 ERCC6 KDELR2 AFAP1L2 SRPRA AHNAK2 RPL38 ANXA2 MYBBP1A BTF3 USP5 LGALS3BP HSP90AB1 TJP1 SNRPD2 HLA-B HACL2 MYH9 DICER1 ALDH1A1 H2AZ1 P4HA1 STRBP RHOG SYNCRIP FLG TRIM66 S100A2 UBR4 GBP6 EIF2S2 NOC4L XRCC6 STK38L NIPSNAP1 S100A10 SFXN1 GFPT2 BRAT1 GMEB1 RBFOX1 MRPL49 RAN TAP2 GID8 TASOR RPL37A ZC3H18 ALDH2 TMTC3 PAK4 SLC7A11 CAVIN1 ILF2 COMT RABGAP1 CLNS1A ERLIN2 ARF1 HNRNPH2 PPIL4 CS PNPLA2 PCBP1 PNN MRPS22 MRPL19 PSMD13 HBA2 WIZ PGAM1 MAGED1 LRRN3 CISD1 CERCAM HKDC1 ATP5MF-PTCD1 GAPDH TUBB CFAP20 SNRPD1 XPO6 ATP5F1C FH CIRBP S100A6 RARS1 RPL3 TPR RANBP1 FARP1 FERMT2 S100A11 RPS11 AARS1 GPI MEPCE KPNA1 SFXN3 PSMD14 UCK2 POLR2C BCLAF1 EIF3B GMDS GOSR1 ATP5F1A PTBP1 DNAJB12 TIMMDC1 SLC39A7 YBX3 SRSF9 CBX3 PFKL SPTLC2 TM9SF3 PPP1CB TUBB6 MAPKAP1 CPSF3 YAP1 RUVBL1 QSER1 BOP1 PLEC NQO1 IDH3A SIL1 GNG5 IGF2BP1 PABPC1 ZNF644 STT3A EXOC2 SLC27A4 KRT14 YBX1 ATL3 MAPK1 SAFB SDHA TRIM4 GCC1 MTUS1 TRAPPC14 ZNG1A PSME1 ABCD3 STOML2 TMED2 PRKDC CHTOP HAUS6 E2F7 TYMS TIMM50 DNAAF5 PDIA6 ARPC4 EPPK1 FKBP10 CNP CCDC88A KNSTRN MTPAP MRPS35 PAICS ZC3H15 CCT4 RPS15A ACTB RBM28 PRPS1 SCYL2 OTUB1 DNAJC3 IPO13 EXOC1 HSPA4L EGFR TFB2M SHROOM3 ERLIN1 DNAJA2 RBMS1 PSMB2 FLII COX11 RPL10 LETM1 CHD9 PLXNB2 MICOS13 FAR1 NCAPG CTCF CAPZA1 VDAC1 SEMA6C RB1 TPM2 RHOF TPP1 HEXIM1 DHRS7 QKI HLA-A SF3A2 DDX6 EIF3D NFIA UQCRQ HSPBP1 MAT1A RPL7 UGT2A3 TRIP12 BPIFB1 ASAP1 RBM3 ITSN1 DARS2 ACAP2 HSPH1 EXD2 RAB13 CYB5R3 SLC38A2 SLC30A1 HSD17B11 CLPX ABCB6 RPL29 STK38 PRSS35 OGDH PRR14L DKC1 NAPG IGBP1 NDUFS3 EIF4G1 PFKP ATXN2 LRRFIP2 TRIR STAT3 BUB3 DNAJA1 ALYREF DHX15 RING1 TTC16 DDX41 NCLN MTHFD1 ACAT1 PRPF6 BAG5 DRG1 SF3B3 PLD3 RPL24 DDX46 TCF25 LARS1 MYEF2 RIC8A EIF4G3 ARMCX3 MCM7 HNRNPU EIF2B3 LSG1 GPRASP2 HSPA8 INTS1 UTP15 HRNR SEPTIN11 EEF1G CDS2 CAST TSN CMSS1 PDK3 CIAO1 PPP2R1A SLC25A40 TUBA1C GNAS NOP58 TRAPPC5 MRPS9 MCU H3C1 HAUS8 CLIP1 SNRPD3 CCT5 TMED9 SLC25A19 CSTF2 NSF NGDN PYGL ODR4 RPAP1 CAPN6 LARP1 MBOAT7 CERS6 ARPC2 EIF3K TMPO CELF1 LRPPRC PPP6R1 GEMIN4 LCA5 SRPK1 MT-CO2 UBAP2L SRSF7 AKAP12 MYO5A CNOT1 GNAI2 OXA1L IGF2BP3 ICMT SCO2 LIG1 FER1L6 RTCB PGAM5 TRAPPC2 PKM NAP1L1 PPP2R5D MAP2K3 TCOF1 RPS20 PCMT1 PFN1 RPS15 KRT19 KTN1 TNPO1 QPCTL RPL6 TXNDC5 DNAJB1 H3-3B KHSRP CNIH4 BCAS2 SAP18 MYH10 DDB1 RRS1 SFPQ SNRNP200 AIFM2 ATP5MG PRPS2 STOM RPS6 TACC3 CPSF2 VKORC1 HNRNPCL1 UTP20 EEF1A1 U2AF2 COG1 PPIH HSPB1 MCM6 URB1 DEK PPP1CC MRPS5 TNNT3 SPTLC1 ARPC1A RFC2 XPO1 NDUFS8 IVNS1ABP KIF11 BAG4 ABCB7 CCT2 SLC25A1 MRM3 ANKFY1 SRC NOP2 TMEM43 SNRPB2 AATF CSDE1 STEAP3 SLC1A4 GGCX SLC2A12 RAB7A USP15 GBF1 CYB5B EEF1E1 UPF3A SMTN SLC25A5 H1-3 HADHA LMNA NOLC1 ZAP70 ELOC RAI14 CDIPT NARS1 HP1BP3 SAFB2 TTC13 GTPBP4 UBTF C1orf35 PRKRA CLINT1 PDIA3 ITGB1 USP10 ADRM1 ACO2 SURF4 POLR2H ALDH3A2 PPP1R9A

Column: Table_4.XLSX-with_H1N1_RNAi_screen_data-Unnamed_2
Genes (1062): DYRK1B RBM5 FGF19 ARPC1A EPHB6 PCNA RAB2A STK31 SF3B6 CCNB3 HNRNPR UNCX GNRH2 FASN CEL SRP72 ENTPD8 ACOT2 TMEM33 HEATR5B MPG TMOD3 ENDOD1 HECTD1 PCDHA9 TNNI2 EIF5B MAP3K7CL P4HA1 TRIP13 COL3A1 SCN8A ROR2 ATP6V0D1 MDH2 C1orf159 DDX18 FKBP10 PBK PA2G4 DHX30 IRAK3 AKR7A2 IGF2BP1 FERMT3 G3BP1 TLN1 NADK MAP1LC3C NAGPA DDX27 DNAJC10 ENG GCNA GABBR1 LOC441239 UGT2B15 KCNIP3 YBX1 ACTA1 DR1 PCSK7 ZBTB41 KCNJ16 SMU1 PLAU AKAP13 MAP3K12 RABEP1 RAB1A RPAP1 NPAS1 AACS CCT5 ZSCAN16 RPS20 RBMX ARHGDIB IGF2BP3 DHRS7 EPRS1 SSB AIG1 TTN RARS1 SNRNP70 YTHDC2 CDC42BPA ADRA1B FHOD1 MAEA DECR1 PPP1R14D GC GTPBP4 SLC1A4 METAP1 FBXO44 NPEPPS EIF4A3 DCLRE1C ITGA3 AKTIP HDAC3 MYBPC2 ZNF862 AHSA1 HK2 DAP3 TEAD3 TNC PRKACA MAPK13 AIFM1 CKAP4 GPR151 NDUFA10 SMC1A PAICS DDX39B DNAJB11 ACVR1C EXOC4 RABGAP1 VDAC2 TBK1 DLG2 LTK XPO1 SLC25A13 NMBR MINK1 AP3D1 CSMD3 MATN3 HSD17B12 HSF4 XPO7 MCM5 CSNK2A1 APBB1IP FAU SCNN1G LRRN3 SMOC1 SMC3 SLC7A4 PDIA6 ZNF397 B3GNT7 NDUFB3 DYNC2I2 KHSRP RO60 PCDH12 RDH12 BRIX1 DYNC1LI1 ANXA6 TNRC6B PLK3 POLR2J2 GULP1 ADAMTSL4 PKD1 LRP1B TOP1MT APOA1 CPSF4 ATIC CD200R1L STX10 FSHB RAB17 ERLIN1 HTR7 STRAP PIK3CB PPIF CKS1B FBXW2 RAD54L MYC BTAF1 CTSZ PSME3 DNAJA3 RAB5A LUC7L3 SMC2 CTTN HP1BP3 LSG1 ABCD3 GTF2H3 DOP1B SNRPD3 HAPSTR1 DLAT MYBPH TNPO3 F13A1 GMDS ATP1A1 CYB5R3 CHUK PCOLCE2 PRPH2 MST1R IDH2 KLK9 ATP5MK PRPF39 ABCC6 TSSK6 SERPINA1 TMED5 KNG1 SORCS3 PYGB EGFR TAS2R40 SSRP1 HEATR1 PFKP HEG1 CD47 NEK9 RAB11B MYOD1 SMARCD3 TRIM28 HSPA12A LRPPRC UGGT1 SQSTM1 DDX6 THOC6 H2BC15 RPS2 ERLIN2 IQGAP1 SPTBN1 DOCK1 GIGYF2 TPGS1 JAK2 SIGMAR1 MLYCD ZCCHC14 DBT AARS1 YWHAE SMPD2 BCL3 PLK4 VCL IPO13 MRPS35 SRSF1 CD48 TMTC3 RARS2 RAB10 RPS27A OR51T1 RCVRN RPL26L1 AARSD1 HNRNPA2B1 XPNPEP1 ZBTB2 RACGAP1 PRPF6 PAK3 MDM2 AMN CNP RBM14 DBN1 WARS1 TRAM1 EED GNAS B2M BAIAP2 DNM1 SNRPA1 CIT SON FSCN1 NOP58 HSPA4L NUDT4 CHST5 SELPLG SPOCK2 SCAMP2 MAML3 IFNGR2 RANBP9 BIRC6 ACTN4 MED14 AGTRAP ARF6 PSMC1 CXCR6 FN1 C4BPA DHX36 GRK6 LRRK1 TBCD SNX9 TMEM14A MADD NIFK DAPK3 CLOCK PRPF8 PPP1CB GDI2 FGFR1 MAP4K4 CD58 PLS3 LCA5 ERO1A COQ8A RRM1 POLR2L ATP6V0C ABCB10 SNX6 DTX3 CDKN1B GEMIN5 HTR2A TOP2B SPACA7 STAT3 LDHB SLC12A4 MED6 SCN3A FH CNOT1 SLC48A1 MAP2K2 TRIM60 C6orf136 TMCO1 PIP5K1C EIF2AK2 SNTB2 TFE3 MAN2B1 PTPMT1 GRK3 CNGB1 LARP7 MRPS31 RPLP2 TASL SSTR5 MOV10 CAMK1 TRPV2 CREB1 TPM3 MCM4 PTMA KCNJ3 HUNK SRRM2 PIK3C2G FAM53A HAND2 HIPK2 RBCK1 SLC22A6 BAG2 NPM1 FOLH1 GCLC OSER1 PPP1R12C NKRF TAOK1 IDH1 CLPTM1L ATP5F1C CDK2 BDH1 UBA52 MYO5A USP10 LARP6 ANKRD7 LIMA1 PGM1 SET HMGB1 CABS1 NUDCD3 ZNF436 WNT9A MRPS27 DAPK2 MYO6 SEC24A RNF44 SPTAN1 DHX15 HACE1 MRPL58 TMEM43 CSE1L DHCR7 NAIP DNAH1 CDC42BPB SLC9A1 COL2A1 MIB1 MYOF ALPK2 EIF3B MCM3 TP53RK SMARCA5 G6PC3 PIK3R4 FNTB ITGA2B LMF2 TMEM63B NEK3 RBMS1 DERL3 FEN1 PAQR8 NCBP1 PTS APC2 TAF4B BRPF1 PLPPR4 LIMK1 DERL1 AP2M1 ATP5F1B ARF4 PASD1 LY6G6C OXSR1 MRPS22 GNL3 SBF2 GSTA3 UNC45A HNRNPU DNAI3 TUBB NUP214 KSR2 SEC23IP LINGO1 RAB7A PRPS1 STK39 ACLY ACTN1 MYOM1 ITLN1 FGFR2 PIK3R2 RUNX1 LUC7L2 SUMO4 PTPRM FLT4 PTPN2 VCF2 RPS3A IFNAR2 FGFR4 FAM135A CCT2 IL36G C2orf42 SIAH2 CTSG CHD9 SNW1 SFXN1 LIMS3 APP ERN2 MON2 SERPINB2 OSMR TRAP1 COPB2 PSMD6 SEPTIN11 PSENEN IK SMG1 DOCK5 CNNM1 IRF2 MAP2K3 RAD50 PTPRN COPB1 RPF2 RB1 HNRNPA0 NTRK2 CDC42 NIP7 NLRC5 GJA8 GSTM4 ARAF NUP98 KCNMA1 QSOX2 TNK2 TXNDC11 DSP MAN2B2 CDK20 FOXQ1 THY1 PALM2AKAP2 DCLK1 ACO2 LSS PYCR2 CDS2 TM9SF3 EIF3C CTSW PANK4 MRPL19 CDK10 DIO1 RPS16 MSRA HNRNPDL LBR UBQLN4 UBR4 NUP153 EPHA7 RNF24 CACNG4 PSMA6 NHERF1 RAB8B ATP6AP2 DPYSL3 NAE1 GAK SLC6A19 MRPS5 GOPC MRPL44 CERS4 TNNC2 LHX3 CYP17A1 HIPK3 RRBP1 FARSA PTGER2 SNRPB WDR1 XCR1 ANKK1 GRK5 SEL1L ADAP1 ATCAY ACVR2A AGL COPE UBR5 ANAPC2 NAGK AHCYL1 SIPA1 CAPZA1 PDS5B PDK3 FCHO2 RFFL CFLAR USE1 EPHB4 JUN AP3B1 MTOR RNF150 NOP56 FERMT2 RPS13 KCNK17 TNNT3 DNAJB4 ATP6V1A SURF4 SLC25A3 RAB6B HPGD EIF3D VNN2 PARVA GDF10 DTX2 IL17RA BPTF RPLP0 ARF1 ZNF326 PSMC5 UGT2A3 HNRNPA3 TOP1 CAPN6 RETN LONP1 DDX1 PSMC2 SF3B1 OTUB1 CD81 B3GAT1 RPS4X TPT1 MAP3K11 POLR1G EIF3M ISG15 CAMK2B USP5 RSL1D1 NPM3 PPEF1 ACTC1 TCF7L2 RRP1B CNOT2 MDH1 SLC38A2 PIK3C3 DMAP1 TBC1D2B MAP2K5 SLC20A1 VPS16 PDS5A SFTPB LARP1 CANT1 DUSP29 SLC7A5 XAB2 OGDH RUVBL1 NSF IGSF1 SF3A1 CAD MARK2 FXR1 G6PD TRDMT1 ILF2 POLA1 SMC4 AQP4 NTHL1 RPL21 MAPK1 TUBB3 EIF2S1 P2RY12 FTSJ3 RTCA CDKN1A ACACA ATP2C1 ELAVL1 FBP2 NEK8 DDX17 SF3B3 FKBP8 USP14 COL6A2 CHAF1A TARDBP DYRK1A LIG1 IL9R FAM110D PGD MRPS9 SSR3 CBLL1 PIK3R5 HPGDS CA13 RING1 PSAP DCTN4 TXNL4A SRSF3 GJC1 PSMA2 CRYAA CTNNB1 H3-4 CLEC10A PLD2 TRIB2 MYO1D EPS8L3 SDR16C5 GLUD1 POMK VDAC3 FLT3 DUSP3 TBC1D15 TSPOAP1 SNRPD1 SGK1 C11orf71 KIF27 SNRPF CHRM1 NCK2 NEB TBX21 SYNCRIP OPN1SW DYNC1H1 TRMT61A YY2 IL1A PSMD2 CCL13 ACOT8 HSPB1 AFG3L2 EPHB2 PTPN9 RAD23A H1-5 NFAT5 ERAL1 CLK1 CSNK1G2 LMTK1 SUMO2 SGCA STAU2 SRL CASQ2 KCNJ11 FAT4 SRPK1 DDX46 SFXN3 ATP6V0B MID1IP1 MGST1 PHB2 UPF1 RPN2 IVNS1ABP P4HA2 PDCD11 AFF2 ABCA5 XPO5 ABCC1 ITSN1 MAP2K1 KATNB1 HDLBP RBM3 RPL18A TNFRSF18 HSD17B7 PI4KA DDX3Y CYP2U1 CAP1 TMED10 HIPK1 PRKCD ARTN KPNB1 EIF6 VAC14 PRSS35 MYT1L YWHAH GGTLC2 SNRPE FRK NTRK1 RPL27 UBXN10 BUB1 NUCLEOLIN TCF3 SLK MCM2 TRIM21 AXL FLNB MRPL1 HNRNPAB NEK7 LMNB2 TBC1D1 EEF1A1 CDKL5 RNF213 DCTN5 FBXW10 GCN1 DCLK2 POLR2H BACH2 FPR1 NXF1 CEP290 CORO1C PAK2 TBL3 EIF2S2 HSD17B10 INPP4A STAB1 CRAMP1 ATP1A2 EHD3 NCAPG2 RPN1 UMPS UGDH ATP2B4 AGAP4 RFC2 GSK3B VEGFB EEF1D PCDH18 USP42 DHRS2 HNRNPK KIF5B XPOT DDX24 ZNF512 NTSR1 ALB SNRPB2 CDK4 XRN1 RACK1 PKM KTN1 TPD52 E2F1 KIF11 LGALS2 SIGLEC5 HNRNPD PCCB FASTKD4 PHB1 VPS35 SEC23A HERC4 OR52M1 GPR146 IGDCC4 TXK NPY1R ARHGDIA PES1 SCNN1D OSBPL6 TACC3 NRBP1 RPS24 SIN3B IPO5 XRN2 ZFP2 RPS10 SNU13 TSN PAOX PRKCI PEPD ATG13 SUPT6H GNA13 IKBKE SAGE1 CCT7 ATP6AP1 SYNGAP1 FKBP3 PSMB1 LARS1 RPS15A IFNA7 IPO7 ANPEP C1QL3 CAND1 TIMM44 TRIM14 NAP1L1 ST6GALNAC6 NEK6 SAE1 TPM4 RPS3 SFPQ ADAMTS2 GSR MMS19 RPL35 CNRIP1 ABCB7 ERCC4 ATP2A2 WLS CLIC4 SULF2 EIF2S3 UBAC2 ASPA ARPC2 HRAS EIF3A KCNK12 SLC25A22 TIMM23 AKT1 FKBP4 RPS6KA2 CAV1 PSMD1 HSPD1 HNRNPM EIF3G BAIAP3 U2AF1 ABCF2 CLSTN3 NUP93 OR4M1 SRSF2 LARGE1 PGM3 MCM6 PPP1R9A MTHFD1L MAP4 SAFB IL5RA HSP90AA1 PIN1 TRIM59 ARCN1 EPHA2 STXBP4 PHF2 ROGDI PDGFRL DCBLD1 SYCE2 COPA ARPC1B MYOM2 KPNA2 ERP44 EIF3F MSH6 CTPS1 NLGN4X ROCK1 GNAI2 RPS14 ZFR KCNJ12 CRHR1 PSMA1 DPPA2 PARP14 BARHL2 PLOD1 TMEM254 ARPC5 ATL2 SMARCE1 PDCD6IP TXNDC16 DLG5 PRSS27 TRA2A COPG1 GPD2 STAU1 RPS5 PTAFR FMO2 FASTKD2 WT1 PSMD14 STX5 SEC61A1 KLHL27 BRWD3 EOMES RBM6 PSMC6 MTHFD1 EMC1 FDPS MSH2 WDR18 ATP6V1B2 MATR3 GRIN2C DORIP1 DGCR8 PURB AXIN1 PRKAG2 RAI14 SACM1L EIF3L NUP205 SUMO1 GPR62 OR10H4 ABCB6 BMPR1B

Column: Table_3.XLSX-Table_S3_string_interactions_am-node1; Table_2.XLSX-Sheet2-node1
Caption: network representation (Figure 2B, Supplementary Table 2) incorporating both the MS and STRING analyses (**Supplementary Table 3**)  STRING interactions among the virus-interacting chicken proteins  Click here for additional data file
Genes (96): DNM2 SLC25A10 ARF4 MCM5 TNNT3 FBP2 SURF4 KIF27 RPS3A PUF60 TNNI2 RAB1A SLC25A3 RPL26L1 NDUFA10 HNRNPU NEK7 RPN1 NUP205 NEB CASQ2 CHD9 SPTAN1 XPO5 VDAC2 PRPF6 PHB1 RFC2 TNNC2 CSE1L UQCRC2 GLUD1 RPL27 LCA5 CEP290 RAB10 IQGAP1 ARF1 ACTR10 RPS15A EIF3A CNN2 AIFM1 TUBA1C RPL21 DYNC1H1 ACTA1 MAP2K1 RPS24 MCM6 ARF6 TNPO3 DCTN5 PCOLCE2 RUVBL1 PGM1 CDK2 RPL18A ITSN1 DYNC1LI1 TMOD4 ATP5F1B SRL SPTBN1 RPS4X RPS20 MYOM2 SEC23IP ERLIN1 SMC3 RPN2 RPS3 PKM SSR3 MYL1 GSTA4 LIG1 TACC3 PYGB MYBPH COPA ATP5F1C TPM1 LSG1 SMC5 MCM3 SMC2 MCM4 COPG1 ARCN1 IPO5 ATP2A2 RPS2 SEC61A1 SMC4 PSMC2

Column: Table_3.XLSX-Table_S3_string_interactions_am-node2; Table_2.XLSX-Sheet2-node2
Genes (91): ARF1 GULP1 MCM5 XPO5 DCTN4 ACTR10 KPNA2 TNNC2 ARCN1 RPS2 CTSZ RPS15A SLC25A3 PKM SLC25A10 ERLIN2 RPS3 ITSN1 MYOM1 NCAPG2 EIF3A MCM6 RPL26L1 STAT3 PSMC2 VDAC2 NUP93 DGCR8 ATP5F1C HNRNPM SEC61A1 MAP2K1 DYNC1H1 MGST1 PFKP MCM4 SMC3 TIMM23 NUP205 UQCRC2 TUBB2B RPN2 ARF4 AGL TRIP13 TNNI2 PCNA PRPF6 RACK1 SMC4 RUVBL1 HDAC3 CSE1L SMC5 SMC2 ERLIN1 MAP2K2 TNNT3 MYL1 COPA SLC25A22 GLUD1 PHB2 RPL27 RARS1 RPS20 LIG1 COPG1 PGM1 ATP2A2 RPS24 RAB1A RPL18A DNM1 DAD1 KIF27 CDK2 RPS3A MDH2 CEP290 DCTN5 NEB SPTAN1 PSMC5 DYNC1LI1 RPS4X TPM1 RFC2 RPN1 HNRNPU MYOM2

Column: Table_2.XLSX-Sheet1-High-confidence_candidate_interacting_proteins_HCIPs_in_chicken_DF1_cells_which_the_SAINT_Score_0_89
Caption: the Retrieval of Interacting Genes/Proteins (STRING) (15) and plotted a network representation (Figure 2B, **Supplementary Table 2**)  Interactions between H5N1 AIV and the host proteins in chicken DF1 cells  Click here for additional data file
Genes (100): MYBPH CNN2 NEK7 ERLIN1 PGM1 RPS3A SEC61A1 COPG1 DNM2 MAP2K1 TMOD4 ATP2A2 PTPN11 SMC2 SURF4 PCOLCE2 MCM5 AIFM1 ACTR10 GSTA4 NEB ARF6 SMC5 LZTR1 CASQ2 TACC3 SLC25A10 MYL1 RPL18A TNPO3 HNRNPU MCM3 ARF4 SPTAN1 CDK2 IPO5 DCTN5 FBP2 XPO5 MYOM2 SPTBN1 TUBA1C PRPF6 RUVBL1 ARCN1 RPS15A ATP5F1B IQGAP1 RPS3 RPL27 KIF27 ACTA1 LCA5 PUF60 RPS24 RPL21 NUP205 LIG1 VDAC2 PSMC2 SLC25A3 CHD9 CSE1L TNNC2 SEC23IP TNNT3 RPN2 SSR3 PBRM1 RAB1A SMC3 GLUD1 RAB10 ITSN1 COPA PHB1 RPS20 SMC4 ATP5F1C MCM6 TNNI2 PKM SRL F2 DYNC1H1 MCM4 DYNC1LI1 UQCRC2 RPS4X NDUFA10 LSG1 RPS2 EIF3A RPN1 RFC2 CEP290 RPL26L1 TPM1 ARF1 PYGB

Column: Table_2.XLSX-Sheet1-Unnamed_1
Genes (506): PDCD6IP TRA2A SRSF3 PARVA ARPC5 SEC24A LDHB RUVBL1 PSMC5 DNAJC10 EIF3D ATP5F1C TMCO1 VDAC2 ABCB7 PYGB DOP1B FBP2 ERLIN1 TRAM1 MAPK1 MRPS31 MRPL44 FKBP3 CKAP4 DHX30 HSD17B7 ATIC FAT4 SLC20A1 TNNT3 ARHGDIA SLC7A5 ENDOD1 PSMC1 U2AF1 SDR16C5 MDH2 DHX36 RACK1 DDX27 RPAP1 TRIP13 CPSF4 TNRC6B FXR1 BIRC6 TBC1D15 CTPS1 SFPQ ANXA6 CASQ2 SSB ALB NIFK ACTN4 HEATR5B DDX1 ACLY PSMD2 RPS2 HSD17B10 PES1 EIF2S3 CTNNB1 LIG1 TBCD DHX15 RABGAP1 RPN1 RDH12 ERAL1 TNNC2 CAV1 SLK PSMC2 TTN DAD1 MYO6 SMC1A P4HA2 EIF2S1 UNC45A CAP1 CTSZ PHB2 BTAF1 SNRPF RPS20 GNAI2 HNRNPAB GULP1 KPNA2 CSNK2A1 EIF6 PDS5B SMARCA5 EMC1 EHD3 EPHA2 YTHDC2 LARP7 SACM1L FEN1 DCTN5 NDUFA10 TMED5 AGL G3BP1 HEATR1 LARP1 DERL1 MOV10 ATP2B4 MCM3 CSE1L TOP2B DPYSL3 DHCR7 NUCLEOLIN DDX39B DNAH1 DNAI3 SMC2 UGT2A3 TNPO3 SRSF1 DOCK1 NPM3 RPS3 IPO13 HDAC3 HSPB1 ARF4 VCL DCBLD1 MAP2K2 ABCC1 CHD9 SNRPB2 ARPC1A FERMT2 SLC25A22 ACTN1 RPL18A RRBP1 SLC1A4 MYO5A MTHFD1L TMEM43 PIK3R2 ERO1A YBX1 ZNF512 MAP2K1 GNAS DDX17 TLN1 MRPS5 NUP93 AP3B1 LCA5 SURF4 RBMS1 PLS3 MATR3 MIB1 RPLP0 HNRNPK FH LSS HMGB1 PSMA2 DYNC1LI1 VPS35 MTHFD1 USP10 COPG1 GTPBP4 EIF2S2 CCT5 EIF3B TMEM33 PTPN2 HNRNPM SET RPL27 AP3D1 NEK7 SCAMP2 RRM1 PRPF6 HK2 LRPPRC MRPL1 IDH2 MYO1D PPEF1 SEL1L RAI14 ARF1 DCTN4 ARHGDIB PARP14 CCT7 FDPS SQSTM1 SNRPB CEP290 CORO1C ABCD3 APOA1 TPM4 EIF3M SEC23A ACTA1 DNAJB11 CAND1 OTUB1 PSMA6 SRPK1 CTTN SRP72 TUBB2B ABCB6 UQCRC2 KIF5B IQGAP1 CDC42 SF3B1 RPF2 XPOT HNRNPU MSH6 MRPL58 MCM6 SEPTIN11 MRPS9 NEB ZNF326 HNRNPR CNOT1 PRPF39 ARPC1B TMOD3 ARPC2 VAC14 USP14 PCOLCE2 NOP58 RB1 DDX18 QSOX2 SMC4 SPTBN1 UBR5 CAPN6 SNRPE TRAP1 RFC2 ATL2 GEMIN5 ZBTB41 MCM4 PI4KA SLC25A13 RPL26L1 HDLBP PGM3 SNRPD1 SBF2 SNRPA1 MRPS22 MYBPC2 ITSN1 DHRS7 FKBP10 LUC7L2 TPM1 SRL SMC3 UBA52 FARSA COL6A2 RAB1A SPTAN1 LSG1 ILF2 SF3B3 MRPL19 CDK2 STAU2 FASTKD4 ERP44 IDH1 RPS24 FLNB RPS27A FASTKD2 PDCD11 MON2 RARS1 PDS5A ERLIN2 DNAJB4 NKRF SFXN1 THY1 RPS3A CDS2 TARDBP DDX24 TOP1 RAB10 RBM14 BDH1 UGGT1 PKM UMPS LMNB2 SEC23IP PCNA RAB8B FAM110D CAPZA1 SSR3 SSRP1 KIF27 COPA SYNCRIP TP53RK AARSD1 LRRN3 TMED10 MYL1 AARS1 DDX46 DDX6 SFXN3 RPLP2 XPO5 EIF5B NSF YWHAE CNP ARCN1 LIMA1 HSD17B12 EIF3A RBM6 ABCF2 BAG2 ZFR STRAP FTSJ3 SMC5 DYNC1H1 TIMM23 GNL3 GNA13 PASD1 VDAC3 IPO5 SLC25A10 RSL1D1 HNRNPD FASN NCAPG2 MMS19 PSMB1 ARF6 IGDCC4 RAD50 KPNB1 PGD MRPS35 HPGDS NUP205 GDI2 PLOD1 P4HA1 RPS15A MRPS27 EXOC4 CLPTM1L LUC7L3 ATP1A1 PYCR2 KTN1 CCT2 DECR1 MCM2 MYOM1 HNRNPA2B1 WDR1 SORCS3 SNRPD3 ACTC1 EPRS1 EIF3L NOP56 LMF2 RO60 MCM5 SLC25A3 TM9SF3 ATP5F1B XRN1 MYBPH USP5 AACS RPS4X RNF213 STAT3 AIFM1 SLC9A1 DNAJA3 RPN2 ACO2 PFKP DGCR8 HSPA4L IGF2BP3 NLRC5 ACOT8 SRSF2 PPP1R9A HSPA12A XPO7 UPF1 SEC61A1 NCBP1 AFG3L2 OGDH NIP7 ACACA HP1BP3 BRIX1 TMEM63B PHB1 LONP1 MDH1 XRN2 MSH2 TMTC3 RAB2A PTPN9 CNOT2 GSTA3 ELAVL1 PA2G4 RAB7A DNM1 NPM1 WARS1 FN1 HNRNPA3 HNRNPDL MGST1 AKR7A2 NPEPPS ATP2A2 MAP4 TSN ACTR10 ABCA5 TPM3 RTCA FAM53A WLS DBN1 GLUD1 MYOF AHSA1 LARS1 PURB TACC3 PSMD6 CYB5R3 MYOM2 PRPF8 DAP3 GCN1 RBMX SNU13 NAP1L1 STAU1 TNNI2 IGF2BP1 PGM1 GMDS EIF4A3 SLC38A2 COL3A1 RPL21 LBR EEF1D HNRNPA0 PPP1CB UGDH FKBP4 IPO7 RPS13 GPD2 PSME3 PDIA6
